Paper: PMC9184209
Gene lists read by software from the paper's tables and supplementary files (Rummagene). Names were converted to human gene symbols, whatever the organism studied; row order is not kept.

Column: BMRI2022-2743046.nxml--Gene
Caption: reactions. The primary sequences of the primers used in this experiment are as follows (**Table 1**)  Primer used for polymerase chain reactionIL-1βIL-6IL-8MUC5ACMUC5BGAPDH
Genes (5): GAPDH, IL1B, IL6, MUC5AC, MUC5B
